Paper: PMC10888957
Gene lists read by software from the paper's tables and supplementary files (Rummagene). Names were converted to human gene symbols, whatever the organism studied; row order is not kept.

Column: media-2.xlsx-Table_of_contents-Table
Genes (6): CD82, DENND2B, MMP11, ST7, SDCBP, CRYBG1
